Gene lists read by software from the paper's tables and supplementary files (Rummagene). Names were converted to human gene symbols, whatever the organism studied; row order is not kept.

Genes (212): ACOT13, AGR2, ANKRD11, ANKRD37, ANLN, APBB2, AQP5, AREG, ARHGAP18, ARHGAP44, ASPM, ATAD2, AURKA, AURKB, B3GALT1, BIRC5, BNIP3, BRCA1, BRCA2, BRIP1, BUB1, BUB1B, BUB3, CA9, CALM2, CCDC18, CCNA2, CCNB1, CCNB2, CCND2, CCSER2, CDC20, CDC25C, CDCA2, CDCA8, CDK1, CDKN3, CDX2, CEACAM5, CENPE, CENPF, CENPK, CENPP, CENPU, CENPW, CEP128, CEP55, CIT, CKAP2, CKAP5, CKB, CKS1B, CKS2, CLCA1, CMSS1, COXFA4L3, DACH1, DBF4, DBI, DEPDC1, DEPDC1B, DIAPH3, DLGAP5, DNMT1, DTYMK, DUT, ECT2, EMP1, ENO1, ESCO2, EZH2, EZR, FABP1, FAM162A, FANCI, FCGBP, FRMD5, FTL, FXYD3, GAPDH, GARS1, GDF15, GPR15LG, GPSM2, GSN, GTSE1, H1-2, H1-3, H1-4, H1-5, H2AC17, H2AC20, H2AX, H2AZ1, H3C2, H4C3, HELLS, HJURP, HMGB2, HMGCS2, HMMR, HP1BP3, HSP90AA1, IFI27, IGFBP2, INCENP, ITPR2, JPT1, KIF11, KIF14, KIF15, KIF18B, KIF20B, KIF23, KIF2C, KIF4A, KIFC1, KLK10, KNL1, KNSTRN, KPNA2, KRT20, LDHA, LGR5, LMNB1, LSAMP, MAD2L1, MAP3K20, MELK, MGAT5, MIS18BP1, MKI67, MTHFD1L, MTHFD2, MUC2, MYRIP, NAALADL2, NASP, NCAPD3, NCAPG, NCAPG2, NDC80, NEBL, NEK2, NSD2, NUCLEOLIN, NUF2, OLFM4, PARPBP, PBK, PCNA, PDE3A, PGK1, PHGDH, PHLDA1, PKP4, PLA2G2A, PLIN2, PLK1, POLQ, PRR11, PSAT1, PSIP1, PTPRN2, PTTG1, RACGAP1, RAD21, RANBP1, REG4, REP15, RFC3, ROR1, RRM2, RTKN2, S100P, SCLT1, SELENBP1, SGO2, SLC3A2, SLC7A11, SMC1A, SMC2, SMC3, SMC4, SMOC2, SPC25, SPINK4, STAG1, STARD13, STMN1, SUPT16H, TACC3, TAF15, TESC, TFF1, TGFBI, TMEM141, TMPO, TOP2A, TPI1, TPM1, TPX2, TTK, TUBA1B, TUBA1C, TUBB, TUBB4B, UBE2C, UBE2S, UBE2T, VRK1, ZG16
Column: 44321_2024_23_MOESM8_ESM.xlsx-eCL-gene

Genes (1603): A1CF, AARS1, AATF, ABCC3, ABCE1, ABCF1, ABHD3, ACAA2, ACACA, ACADM, ACAT2, ACBD6, ACOT11, ACOT13, ACSF3, ACSL1, ACSS2, ACTL6A, ADAMTSL1, ADGRA3, ADIRF, ADK, ADM, AFF1, AFG2A, AGPAT2, AGPS, AGTPBP1, AHCY, AHCYL1, AHCYL2, AHNAK, AIG1, AKAP13, AKAP7, AKR1B10, AKR1C1, AKR1C2, AKR1C3, ALDH18A1, ALDH1B1, ALDH3A2, ALDOA, ALDOC, ALYREF, AMD1, AMN, ANAPC5, ANGPTL4, ANK3, ANKRD11, ANKRD28, ANKRD37, ANKRD40CL, ANKRD9, ANLN, ANP32A, ANP32B, ANP32E, ANTKMT, ANXA1, ANXA2, ANXA4, ANXA5, AOAH, AP2B1, AP2S1, APBB2, APEH, APEX1, API5, APLP2, APOBEC3C, APPL2, APRT, AQP5, ARGLU1, ARHGAP18, ARHGAP26, ARHGDIG, ARID1B, ARID5B, ARIH2, ARL2, ARL4A, ARL6IP5, ARLN, ARPC2, ART3, ASAP2, ASCC3, ASCL2, ASF1B, ASPH, ASPM, ASRGL1, ASS1, ATAD2, ATAD5, ATE1, ATF4, ATF7IP2, ATG3, ATIC, ATM, ATP10B, ATP1B1, ATP2C2, ATP5F1D, ATP5MC1, ATP9A, ATR, AUH, AURKA, AURKAIP1, AURKB, AUTS2, AXDND1, B3GALT5, B3GNT5, B4GALNT3, BAG1, BAIAP2L1, BANF1, BARD1, BAX, BAZ1B, BBLN, BCAS1, BCAS3, BCKDHB, BCL10, BCL2, BCL2L15, BCLAF1, BHLHE40, BIRC5, BLCAP, BLM, BLVRB, BMP2, BMP4, BMP7, BNIP3, BNIP3L, BRCA1, BRCA2, BRD7, BRIP1, BRIX1, BTBD9, BTG1, BUB1, BUB1B, BUB3, BUD23, BZW1, BZW2, C19orf33, C1QBP, C21orf58, CA12, CA2, CA9, CACYBP, CADPS2, CALB1, CALM1, CALM2, CAMKMT, CAMLG, CAPN8, CAPRIN1, CARS1, CAST, CBLB, CBX1, CBX3, CBX5, CCAR1, CCDC138, CCDC14, CCDC146, CCDC18, CCDC34, CCDC68, CCDC85B, CCDC88A, CCNA2, CCNB1, CCNB2, CCND2, CCNG2, CCNY, CCSER2, CCT2, CCT3, CCT4, CCT5, CCT6A, CCT7, CCT8, CD164, CD24, CD2AP, CD44, CD81, CDA, CDC123, CDC20, CDC25C, CDC37, CDC42SE2, CDCA2, CDCA7, CDCA7L, CDCA8, CDCP1, CDH1, CDH17, CDK1, CDK19, CDK4, CDK5RAP2, CDK6, CDKAL1, CDKN1A, CDKN3, CDT1, CEACAM1, CELF2, CENPA, CENPE, CENPF, CENPH, CENPK, CENPM, CENPP, CENPU, CENPW, CEP128, CEP192, CEP55, CEP83, CES2, CFAP97, CFTR, CHAF1A, CHCHD6, CHD2, CHD4, CHD7, CHLSN, CHMP2B, CHMP4B, CHP1, CHRM3, CIB1, CIRBP, CIT, CKAP2, CKAP4, CKAP5, CKB, CKLF, CKS1B, CKS2, CLASP2, CLCA1, CLDN2, CLDN3, CLDN4, CLDN7, CLIC1, CLIC3, CLIC4, CLINT1, CLMN, CLNS1A, CLSPN, CLTA, CMAS, CMSS1, CMTM6, CMTM7, CNIH4, CNOT10, CNPY2, CNTRL, COA1, COG5, COL17A1, COMMD10, COMMD4, COMTD1, COPRS, COPS3, COPS9, CORO2A, COTL1, COX11, COX5B, COX7A2, COXFA4, COXFA4L3, CPA6, CPM, CPT1A, CRACR2A, CRB3, CSE1L, CSTB, CSTPP1, CTBP2, CTDSPL, CTNNAL1, CTPS1, CTSC, CTSD, CTSH, CTSS, CUTA, CWC27, CYP2S1, CYP3A5, CYP4F12, CYSTM1, DACH1, DAP3, DAPK2, DBF4, DBI, DCAF13, DCAF6, DCTPP1, DCUN1D5, DDIT4, DDX10, DDX18, DDX21, DDX39A, DDX42, DDX46, DDX5, DDX54, DENND1A, DENND1B, DENND4C, DENR, DEPDC1, DEPDC1B, DHCR7, DHFR, DHRS3, DHRS9, DHX15, DHX36, DHX9, DIAPH3, DIS3L2, DKC1, DLGAP5, DMAC1, DMKN, DNAH14, DNAJA1, DNAJC10, DNAJC19, DNAJC8, DNAJC9, DNM1L, DNM2, DNMT1, DNPH1, DOCK10, DPH6, DPM3, DPY19L1, DRAP1, DSC2, DSG2, DTL, DTNB, DTYMK, DUOXA2, DUS1L, DUT, DYNC1LI1, DYNC2I1, DYNC2I2, DYNLL1, EBNA1BP2, EBP, ECE1, ECHDC1, ECT2, EEF1E1, EFNA1, EFNB2, EGF, EGLN3, EI24, EID1, EIF1AX, EIF2AK4, EIF2B3, EIF2S1, EIF2S2, EIF3A, EIF3B, EIF3D, EIF3G, EIF3I, EIF3J, EIF3M, EIF4E, EIF4EBP1, EIF4G1, EIF5A, EIF5B, ELAPOR1, ELF3, EML4, EMP1, ENAH, ENO1, ENOSF1, EPAS1, EPB41L1, EPB41L2, EPB41L4B, EPCAM, EPHB2, EPHB3, EPRS1, EPS8L3, ERBB3, ERBIN, ERH, ERI3, ERO1A, ERP29, ERRFI1, ESCO2, ESYT2, ETF1, ETHE1, ETS2, EWSR1, EXOC6, EXOSC7, EXOSC8, EZH2, EZR, FA2H, FAAP20, FABP1, FADS1, FADS2, FAF1, FAIM2, FAM111B, FAM114A1, FAM13A, FAM162A, FAM177A1, FAM234A, FANCA, FANCC, FANCI, FANCL, FARP1, FARS2, FARSB, FAT1, FBL, FBXO34, FCGBP, FCGRT, FCHSD2, FDFT1, FDPS, FEN1, FGFBP1, FHIP1A, FIBP, FIS1, FKBP3, FKBP4, FKBP5, FLNB, FMNL2, FNBP1, FNDC3B, FOS, FOSL2, FOXM1, FRAS1, FRMD5, FRYL, FTH1, FTL, FTO, FUS, FUT3, FUT9, FXYD3, G0S2, G2E3, G3BP1, GAB1, GAB2, GADD45A, GADD45GIP1, GAL, GALM, GALNT10, GALNT3, GAN, GAPDH, GARS1, GART, GBE1, GCLC, GCLM, GCNT1, GCNT3, GCSH, GDF15, GFM1, GFPT1, GFUS, GGCT, GINS2, GK5, GLCE, GLRX, GLRX3, GLRX5, GMDS, GMNN, GMPS, GNG12, GNL3, GOLGA4, GOLGB1, GOLM1, GOT2, GPA33, GPATCH4, GPHN, GPI, GPN3, GPR15LG, GPRC5A, GPRC5C, GPT2, GPX1, GRAMD2B, GRN, GSPT1, GSTO1, GSTO2, GTF2H3, GTF3A, GTPBP4, GTSE1, H1-10, H1-2, H1-3, H1-4, H1-5, H2AC12, H2AC14, H2AC17, H2AC20, H2AX, H2AZ1, H2AZ2, H3-3B, H3C2, H4C3, HACD3, HAT1, HAUS1, HAX1, HDGF, HDHD3, HELLS, HELZ, HEPH, HES6, HHLA2, HIBCH, HILPDA, HIPK2, HJURP, HK2, HLCS, HMGA1, HMGA2, HMGB1, HMGB2, HMGB3, HMGCL, HMGCR, HMGCS1, HMGCS2, HMGN1, HMGN2, HMGN3, HMMR, HMOX1, HNF4A, HNRNPA0, HNRNPA1, HNRNPA2B1, HNRNPA3, HNRNPAB, HNRNPC, HNRNPD, HNRNPDL, HNRNPF, HNRNPH3, HNRNPK, HNRNPM, HNRNPR, HNRNPU, HNRNPUL1, HOOK1, HOOK2, HP1BP3, HPCAL1, HPF1, HPRT1, HRCT1, HS6ST2, HSD17B12, HSP90AA1, HSP90AB1, HSPA4, HSPA5, HSPA8, HSPA9, HSPD1, HSPE1, HSPH1, IARS1, ID1, ID2, IDI1, IER3, IFI27, IFITM3, IFRD2, IGFBP2, ILF2, ILF3, IMMP2L, IMP4, IMPDH2, INCENP, INSIG1, INSIG2, INVS, IPO5, IPO7, IPO9, IQGAP2, ISCU, ISG20, ITGA6, ITGB3BP, ITGB4, ITM2C, ITPA, ITPR2, ITSN1, JTB, JUN, JUNB, JUND, JUP, KANK1, KANSL1, KAZN, KCMF1, KDM1A, KDM3A, KDM4B, KDM4C, KDM5B, KHDRBS1, KHSRP, KIAA0319, KIAA0586, KIAA1671, KIF11, KIF14, KIF15, KIF16B, KIF18B, KIF20B, KIF23, KIF2C, KIF4A, KIF9, KIFC1, KLF3, KLF4, KLF5, KLF6, KMT2E, KNL1, KNSTRN, KNTC1, KPNA2, KPNA3, KPNB1, KRCC1, KRR1, KRT19, KRT20, KRT8, KRTCAP3, L1TD1, LAMB1, LAMB3, LAPTM4B, LARP1, LARS1, LBR, LCOR, LDHA, LDHB, LDLR, LGALS1, LGALS3, LGALS4, LGR5, LIG1, LIMA1, LIPH, LLGL2, LMNB1, LMNB2, LMO4, LMO7, LONP1, LPIN1, LRATD1, LRIG1, LRP1, LRP4, LRPPRC, LRRC1, LRRC19, LRRFIP1, LRRFIP2, LSAMP, LSM2, LSM3, LSM4, LSM5, LSM6, LSM7, LSM8, LSS, LY6E, LYAR, LYPLA1, LYRM4, LYZ, MACROD1, MAD2L1, MAGI3, MAGOH, MAGOHB, MALL, MALT1, MAOA, MAP1LC3B, MAP2K2, MAP3K20, MAP4, MAP4K4, MAPK3, MAPKAP1, MARCKS, MARCKSL1, MARS1, MAT2A, MBD5, MCM2, MCM3, MCM4, MCM5, MCM6, MCM7, MCTP2, MDN1, ME1, ME2, MEF2C, MELK, METAP2, METTL26, METTL5, MGAT5, MGMT, MGST1, MGST3, MICAL3, MIF, MIPOL1, MIS18A, MIS18BP1, MKI67, MKNK2, MKRN1, MKRN2OS, MLEC, MMS22L, MORC4, MPC2, MPHOSPH9, MPP7, MPZL2, MRPL1, MRPL11, MRPL12, MRPL16, MRPL19, MRPL20, MRPL21, MRPL3, MRPL36, MRPL4, MRPL40, MRPL47, MRPL51, MRPL52, MRPL57, MRPL58, MRPL9, MRPS10, MRPS15, MRPS16, MRPS21, MRPS23, MRPS25, MRPS26, MRPS27, MRPS34, MRPS35, MRPS7, MRPS9, MRTO4, MSH2, MSH6, MSI2, MSMO1, MT-CO1, MT1E, MT3, MTDH, MTHFD1, MTHFD1L, MTHFD2, MTMR11, MTUS1, MUC1, MUC13, MUC2, MUC20, MVD, MVP, MXD1, MXI1, MYBL2, MYC, MYCBP2, MYH14, MYL6, MYO19, MYO1A, MYO1D, MYO1E, MYO7B, MYOF, MYRIP, MZT1, NAA10, NAA15, NAA20, NAA25, NAA38, NAALADL2, NAE1, NAP1L1, NAP1L4, NARS1, NARS2, NASP, NAV2, NAXE, NBEAL1, NBN, NCAPD2, NCAPD3, NCAPG, NCAPG2, NCAPH, NCEH1, NCOA7, NDC80, NDFIP2, NDRG1, NDUFAB1, NDUFAF2, NDUFAF8, NDUFB6, NDUFS5, NDUFS6, NDUFS8, NEBL, NEDD4, NEDD4L, NEDD9, NEK2, NFIA, NFIB, NFIC, NFIL3, NFKBIA, NGEF, NHERF1, NHP2, NHSL1, NHSL3, NIFK, NME1, NME3, NME4, NMU, NOB1, NOC2L, NOC3L, NOL7, NOLC1, NONO, NOP14, NOP56, NOP58, NOPCHAP1, NPC2, NPEPPS, NPM1, NPM3, NPSR1, NQO1, NR5A2, NR6A1, NSD2, NSMCE2, NTHL1, NUBP2, NUBPL, NUCKS1, NUCLEOLIN, NUDC, NUDT1, NUDT5, NUF2, NUP107, NUP155, NUP160, NUP54, NUP88, NUP93, NUP98, NXPE1, NXPE4, ODC1, OLA1, OLFM4, OPTN, ORC6, OSBPL1A, OSBPL8, P4HA1, P4HA2, P4HB, PA2G4, PABPC1, PABPC4, PAFAH1B3, PAG1, PAICS, PAK1IP1, PAM, PANK3, PARD3B, PARK7, PARP1, PARP4, PARPBP, PATJ, PAXX, PBK, PBRM1, PCBD1, PCK1, PCK2, PCLAF, PCM1, PCNA, PCNX2, PCSK5, PCSK6, PCSK7, PCSK9, PDAP1, PDCD2, PDCD4, PDCD5, PDE3A, PDE4D, PDE7A, PDE8A, PDK1, PDK3, PDLIM1, PDSS1, PDSS2, PDXK, PDZD8, PDZRN3, PELP1, PFDN2, PFKFB3, PFKFB4, PFKP, PFN1, PGAM1, PGAP1, PGK1, PGM1, PGP, PHB2, PHGDH, PHGR1, PHLDA1, PHYKPL, PIGR, PIGZ, PIH1D1, PIK3R1, PJA2, PKIB, PKM, PKN2, PKP4, PLA2G2A, PLAC8, PLCB4, PLCE1, PLD1, PLIN2, PLK1, PLOD2, PLS1, PMM1, PMS1, PNKD, PNPLA3, PNPT1, PNRC1, POF1B, POFUT4, POLA1, POLD2, POLE3, POLQ, POLR2F, POLR2H, POLR2I, POLR2K, POLR2L, POP5, POU2F1, PPARA, PPARD, PPARG, PPARGC1A, PPID, PPM1G, PPM1H, PPP1R14B, PPP1R14D, PPP1R16A, PPP1R3B, PPP1R9A, PPP2R5E, PPP3CA, PRAP1, PRDX2, PRDX4, PRDX6, PRELID2, PRIM2, PRKAR2A, PRKDC, PRMT1, PRMT3, PROM1, PRPF31, PRPF40A, PRR11, PRR13, PRR15, PRR15L, PRR5L, PRSS12, PRSS3, PRSS8, PRXL2A, PSAT1, PSIP1, PSMA1, PSMA3, PSMA4, PSMA5, PSMA7, PSMB2, PSMB3, PSMB6, PSMC3, PSMC5, PSMD14, PSMD2, PSMD8, PSME2, PSME4, PSMG1, PSMG4, PSPC1, PTGDR, PTGES2, PTGES3, PTGR1, PTK6, PTPN11, PTPN13, PTPN22, PTPN4, PTPRB, PTPRD, PTPRF, PTPRG, PTPRK, PTPRN2, PTPRR, PTTG1, PTTG1IP, PUM3, PUS7, PWWP2A, PYCR1, QPRT, QSOX1, R3HDM1, RAB32, RABEP1, RACGAP1, RAD18, RAD21, RAD23A, RAD51AP1, RALGPS2, RAN, RANBP1, RANBP17, RANBP2, RANGAP1, RAP1B, RASAL2, RASSF6, RASSF7, RBBP4, RBBP7, RBCK1, RBFA, RBL1, RBM28, RBM3, RBM47, RBM8A, RBMX, RBPJ, RCC1, RCC2, RCN1, RCN2, REG4, REPS2, RETNLB, RETREG1, REV3L, REXO2, RFC1, RFC2, RFC3, RFC4, RGMB, RHBDL2, RHOC, RIF1, RIMKLA, RIN2, RIOK3, RNASEH2B, RNF144A, RNF186, RNF217, ROR1, ROR2, RPA3, RPL22L1, RPL26L1, RPL35, RPL4, RPL6, RPL7L1, RPS26, RPS4Y1, RRM1, RRM2, RRP1B, RRP7A, RSL1D1, RSL24D1, RSRC1, RTKN2, RTRAF, RUBCNL, RUVBL1, RUVBL2, RWDD1, S100A10, S100A14, S100A16, S100A6, SAE1, SAMD13, SARS1, SASS6, SATB2, SBDS, SBF2, SC5D, SCARB1, SCARB2, SCD, SCFD2, SCLT1, SCMH1, SCNN1A, SDCBP2, SDF2L1, SEC11C, SEC23A, SEC61G, SEC63, SECISBP2L, SELENBP1, SEMA4B, SEMA5A, SEMA6A, SEPHS1, SERBP1, SERINC2, SERINC5, SERPINB6, SET, SF3A3, SF3B2, SF3B5, SFN, SFPQ, SGK2, SGO2, SH3BGRL3, SH3BP4, SH3GLB1, SH3KBP1, SHANK2, SHLD2, SHMT2, SHROOM3, SHTN1, SIDT1, SIGMAR1, SIPA1L1, SIVA1, SKA2, SLBP, SLC11A2, SLC12A2, SLC16A3, SLC17A4, SLC1A4, SLC1A5, SLC25A1, SLC25A23, SLC25A24, SLC25A39, SLC26A2, SLC26A3, SLC27A2, SLC2A1, SLC35A3, SLC3A2, SLC40A1, SLC41A2, SLC43A1, SLC44A1, SLC44A4, SLC4A7, SLC50A1, SLC67A1, SLC6A8, SLC71A2, SLC7A1, SLC7A5, SLCO2B1, SLCO3A1, SLIRP, SMAD3, SMAP1, SMARCA4, SMARCA5, SMARCC1, SMC1A, SMC2, SMC3, SMC4, SMC6, SMIM14, SMIM22, SMOC2, SMYD3, SNAPC3, SNF8, SNORC, SNRNP200, SNRNP25, SNRNP40, SNRPB, SNRPC, SNRPD1, SNRPD3, SNRPE, SNRPF, SNRPG, SNTB1, SNU13, SNX5, SORBS2, SORL1, SOS1, SOX4, SOX9, SPAG1, SPAG4, SPAG9, SPC25, SPCS1, SPIDR, SPINK4, SPINT1, SPINT2, SPIRE2, SPNS2, SPPL2A, SQLE, SQOR, SQSTM1, SRA1, SRI, SRM, SRP9, SRPK1, SRPK2, SRSF10, SRSF2, SRSF3, SRSF7, SSB, SSBP1, SSRP1, ST14, ST3GAL4, ST6GAL1, ST8SIA6, STAG1, STAP2, STARD10, STARD13, STARD4, STIL, STIP1, STK17A, STK3, STK38, STK39, STMN1, STOML2, STRAP, STRBP, STUB1, STXBP6, SUB1, SULT1B1, SUPT16H, SUZ12, SYNE2, TACC1, TACC2, TACC3, TAF15, TAF3, TAF9, TAOK3, TAPBP, TARS1, TASP1, TBC1D1, TBC1D16, TBC1D22A, TBC1D4, TBL1X, TCEA1, TCEAL4, TCF7L2, TCOF1, TCP1, TCTN3, TDP2, TENT5A, TERT, TESC, TFAM, TFDP1, TFF1, TFRC, TGFBI, TGFBR2, TGFBR3, TGOLN2, THADA, THAP12, THOC7, THRAP3, THRB, TIMM10, TIMM13, TIMM44, TIMM8B, TJP3, TK1, TM7SF3, TMBIM1, TMC4, TMEM131, TMEM135, TMEM147, TMEM14B, TMEM160, TMEM256, TMEM41B, TMEM45B, TMEM54, TMEM59, TMPO, TMPRSS2, TMPRSS4, TMTC2, TNIP1, TOB1, TOM1L2, TOMM40, TOP2A, TOP6BL, TP53, TPCN1, TPD52, TPI1, TPMT, TPX2, TRA2B, TRABD2A, TRAF5, TRAP1, TRAPPC2L, TRAPPC9, TRIB3, TRIM28, TRIM31, TRMT112, TSEN15, TSEN2, TSPAN1, TSPAN5, TSR1, TTF2, TTK, TUBA1B, TUBA1C, TUBA4A, TUBB, TUBB4B, TUFM, TXNDC17, TXNL4A, TXNRD1, TYMS, TYW1, U2SURP, UBA2, UBAP2, UBB, UBC, UBE2C, UBE2E3, UBE2H, UBE2S, UBE2T, UBL3, UBTF, UBXN1, UCHL5, UCK2, UGDH, UGGT2, UGP2, UNC13B, UQCC2, USP1, USP14, USP53, UTP18, UTP20, UTRN, UVRAG, VARS1, VAV3, VDAC2, VEGFA, VIL1, VRK1, VWA8, WARS1, WASF2, WASL, WBP11, WDHD1, WDR4, WDR43, WDR45B, WDR70, WNK2, WSB1, WWOX, XPO1, XPO4, XPOT, XRCC5, XRCC6, XRN2, YARS1, YBX1, YBX3, YEATS2, YWHAB, ZBED3, ZBTB35, ZC3H12B, ZC3H15, ZCCHC7, ZCRB1, ZDHHC14, ZFP36, ZKSCAN1, ZNF292, ZNF395, ZNF593, ZNF704, ZNHIT6, ZNRF3, ZRANB3, ZSWIM5, ZWINT
Column: 44321_2024_23_MOESM8_ESM.xlsx-cCL-gene

Genes (517): ABCC3, ABHD2, ACOT13, ACTB, ADAM9, ADH5, ADIRF, AHNAK, AHR, AKAP7, ALDH1A1, ANLN, ANP32E, ANTXR2, ANXA1, ANXA11, ANXA2, ANXA3, AQP5, AREG, ARHGAP29, ARHGAP44, ARHGEF3, ARL4C, ARL6IP1, ARPC2, ASPM, ATAD2, ATAD5, ATE1, ATF7IP2, ATP1B1, ATP8A1, AURKA, AURKB, AZGP1, B2M, BACE2, BARD1, BCL2, BCL2L1, BICD1, BIRC3, BIRC5, BMP4, BMP7, BNIP3, BRCA1, BRCA2, BRIP1, BUB1, BUB1B, BZW1, C19orf33, C21orf58, CA8, CA9, CACNB2, CADPS, CALB1, CALB2, CAMK1D, CAMK2N1, CAP1, CAPG, CAPN2, CAPN8, CARD11, CASP6, CBX5, CCDC14, CCDC18, CCDC34, CCNA2, CCNB1, CCNB2, CCND1, CD109, CD24, CD55, CD70, CDA, CDC20, CDCA2, CDCA7, CDCA8, CDHR1, CDK1, CDKN2A, CDKN3, CDX2, CEACAM1, CEACAM5, CEACAM6, CEMIP, CENPE, CENPF, CENPK, CENPM, CENPP, CENPU, CENPW, CENPX, CEP128, CEP192, CEP55, CEP70, CIAO2B, CIB1, CIT, CKAP2, CKAP5, CKB, CKS1B, CKS2, CLCA1, CLDN2, CLIC1, CLIC3, CLOCK, CLTB, COL17A1, COXFA4L3, CST3, CSTB, CTSE, CYB5B, CYP3A5, CYSTM1, DAPK2, DBF4, DEPDC1, DEPDC1B, DHRS9, DIAPH3, DLGAP5, DNMT1, DOCK5, DST, DTYMK, DUSP4, DUSP6, DUT, ECT2, EEPD1, EFHD2, EGF, EHBP1, ELAPOR1, EMP1, EPB41L1, EPHB2, ERO1A, ESCO2, EZH2, EZR, F3, FABP5, FAIM2, FANCI, FAR2, FAT1, FBLIM1, FCGBP, FGFBP1, FHL2, FLNA, FLNB, FRMD3, FRMD5, FUT8, GALNT10, GAS2L3, GCNT3, GDA, GDF15, GGH, GINS2, GLG1, GLRX, GMNN, GOLIM4, GPHN, GPR15LG, GPRC5A, GPRIN3, GPX1, GREB1L, GRIN2B, GTSE1, GUK1, GULP1, H1-2, H1-3, H1-4, H1-5, H2AC17, H2AC20, H2AX, H2AZ1, H3C2, H4C3, HADHA, HEBP2, HELLS, HES6, HIVEP3, HJURP, HKDC1, HLA-A, HMGB1, HMGB2, HMGB3, HMGCS2, HMGN2, HMMR, HP1BP3, HSPG2, IER3, IFI27, IL18, IL32, IL33, IMPA2, IQGAP2, ISG15, ISG20, ITGA6, ITGB3BP, ITGB4, JUN, KIF11, KIF14, KIF15, KIF18B, KIF20B, KIF22, KIF23, KIF2C, KIF4A, KIF5B, KIFC1, KIRREL1, KLF12, KLK10, KLK6, KLK7, KNL1, KPNA2, KRT18, KRT19, KRT20, KRT7, KRT8, L1TD1, LAMA3, LAMB3, LAMC2, LAPTM4B, LBR, LCN2, LDLR, LGALS1, LGR5, LMNA, LMNB1, LMO7, LRCH1, LRRC1, LRRFIP1, LSAMP, LTB, LYZ, MACC1, MAD2L1, MALL, MAML2, MAZ, MCM3, MCM4, MCM7, ME1, MELK, MGAT5, MICAL2, MIS18BP1, MISP, MKI67, MLPH, MLXIP, MMP7, MMS22L, MPC2, MPRIP, MRPL11, MSI2, MT1G, MUC12, MYC, MYH14, MYL12A, MYL12B, MYOF, MYRIP, NAALADL2, NALF1, NASP, NCAPD2, NCAPD3, NCAPG, NCAPG2, NDC80, NDFIP1, NEK2, NOSTRIN, NR3C2, NRCAM, NRP2, NSD2, NT5E, NTRK2, NUCKS1, NUF2, NXN, NXPE1, OCIAD2, OLFM4, ONECUT3, OPTN, PALM2AKAP2, PAM, PARPBP, PBK, PBX1, PCED1B, PCK1, PCLAF, PCNA, PCSK5, PDE3A, PDE3B, PDE4D, PDE8A, PERP, PHLDA1, PHLDA2, PHLDB2, PHYKPL, PI3, PIGR, PITPNC1, PKM, PLA2G2A, PLAAT3, PLAC8, PLCD3, PLEC, PLIN2, PLK1, PLOD2, POLA1, POLQ, PPA1, PPP3CA, PRDX5, PRIM2, PRKCA, PRKDC, PRR11, PRSS2, PRSS3, PRUNE2, PSIP1, PTGDR, PTMA, PTPN12, PTPRD, PTPRN2, PTPRR, PTTG1, PYGB, QKI, QSOX1, RAB25, RACGAP1, RAD21, RAMP1, RANBP1, RASGRF2, REG4, REN, REP15, REPS2, RETNLB, RFC3, RGMB, RHOC, RIOK3, RNF157, ROR1, RPS27L, RRAS, RRM1, RRM2, RTKN2, S100A10, S100A11, S100A14, S100A16, S100A4, S100A6, S100P, SAT1, SATB2, SAV1, SCLT1, SDCBP2, SELENBP1, SEMA3A, SEMA4B, SEMA5A, SEMA6A, SERPINB1, SERPINB5, SERPINB6, SERPINE2, SFN, SGO2, SH3BGRL3, SIPA1L2, SIVA1, SKA2, SLC16A1, SLC22A23, SLC22A3, SLC26A2, SLC2A1, SLC4A4, SLC7A11, SLCO1B3-SLCO1B7, SLCO3A1, SMAD9, SMC1A, SMC2, SMC3, SMC4, SMOC2, SMYD3, SOD3, SPINK4, SPIRE1, SPRED1, SPTLC2, SRGAP1, SRPK1, ST3GAL1, ST3GAL4, ST6GALNAC1, STAG1, STIL, STK39, STMN1, STRBP, SUCLG1, SUPT16H, TACC3, TCN1, TDP2, TESC, TFAM, TFF1, TFF3, TGFBI, TGFBR2, TIAM1, TIMP1, TJP1, TK1, TM4SF1, TMPO, TMSB10, TMSB4X, TNFRSF12A, TNIK, TNS4, TOP2A, TPD52L1, TPM4, TPX2, TRERF1, TRIM31, TRIOBP, TSPAN1, TSPAN5, TSPAN8, TTK, TUBA1B, TUBB, TUBB4B, TXN, TXNIP, TYMS, UBASH3B, UBE2C, UBE2S, UBE2T, UGDH, USP1, VAV3, VRK1, WNK2, WWC1, WWTR1, ZG16, ZMAT3, ZNF704, ZWINT
Column: 44321_2024_23_MOESM8_ESM.xlsx-ncCL-gene

Genes (662): ABCA5, ABLIM1, ACADSB, ACER3, ADD3, ADIRF, ADORA2B, AGPAT5, AGR2, AGR3, AKAP7, AKAP9, AKR1B10, AKR1C2, AKR1C3, ALDH1A1, ANG, ANLN, ANO1, ANO7, ANP32E, ANXA1, ANXA13, ANXA2, AOAH, APBA1, APBB2, AQP5, AREG, ARFGAP3, ARFGEF3, ARHGAP18, ARHGAP44, ARHGEF28, ARHGEF38, ARID5B, ARL15, ARSB, ARSJ, ART3, ASCL2, ASPH, ASRGL1, ATOH1, ATOSA, ATP10B, ATP2A3, ATP2C2, ATP5F1D, ATP5IF1, ATP8A1, AUTS2, B2M, B3GALT1, B3GNT6, BAX, BCAS1, BCAS3, BCKDHB, BCL2, BMP4, C12orf57, C1QBP, C1orf21, C3orf52, CA2, CA8, CA9, CADPS, CALB1, CALCOCO2, CALM1, CALR, CAMK2D, CAPN9, CAPZB, CARMIL1, CASD1, CBFA2T2, CBFA2T3, CBX3, CCDC14, CCDC34, CCL24, CCNB1, CCNJL, CCSER1, CCT2, CCT6A, CD151, CD164, CD63, CD70, CDC42BPB, CDC42EP5, CDCA7, CDH13, CDK2AP2, CDKAL1, CDKN1C, CDKN3, CEACAM5, CEACAM6, CELF2, CEMIP, CENPF, CENPV, CENPW, CES2, CFTR, CHD7, CHD9, CHKA, CIAO2B, CISD3, CKAP4, CKB, CKS1B, CKS2, CLCA1, CLDN2, CLDN3, CLMN, CLRN3, CMAS, CNIH4, COL17A1, COPB2, COTL1, COX20, COXFA4L3, CPD, CPT1A, CRACD, CRACR2A, CREB3L1, CRELD2, CSTB, CTDSPL, CTSH, CYB5A, DACH1, DAPK1, DARS1, DBI, DDIT4, DEK, DIAPH2, DLL1, DNAJC10, DNAJC12, DNTTIP1, DOP1B, DPF3, DPY19L3, DST, DYRK2, DYRK4, EDEM3, EEPD1, EFNA5, EHF, EIF5A, EIF6, ELAPOR1, ELOB, EMP1, ENO1, ENPP3, EPB41L1, EPB41L2, EPCAM, ERGIC1, ERI3, ERLEC1, ERN2, ERO1A, ESD, ESRP1, ETS2, EXPH5, FABP1, FABP2, FABP5, FAM107B, FAM114A1, FAM13A, FAM162A, FAM174B, FAM234A, FAM3D, FAT1, FBL, FBXL17, FCGBP, FER1L6, FERMT1, FFAR4, FGFR2, FKBP11, FKBP5, FMN1, FMOD, FNDC3A, FOXA2, FOXA3, FRMD3, FRYL, FRZB, FSIP2, FTH1, FTL, G0S2, GAB1, GADD45GIP1, GALNT12, GALNT3, GALNT5, GALNT7, GALNT8, GBE1, GCC2, GCNT3, GFOD1, GFPT1, GFUS, GLCE, GLG1, GLUL, GMDS, GNA14, GNAQ, GNE, GOLGB1, GOLM1, GOLM2, GPA33, GPI, GPR39, GPRC5A, GPSM2, GPX4, GRIN2B, GSE1, GSN, GSTP1, GUCA2A, GUSB, H2AZ1, H4C3, HEPACAM2, HERPUD1, HES6, HID1, HIPK2, HK1, HLA-A, HLA-B, HLA-C, HLA-E, HM13, HMGA1, HMGB1, HMGB2, HMGCS2, HNRNPA1, HNRNPAB, HPCAL1, HSD11B2, HSP90AA1, HSP90AB1, HSP90B1, HSPA2, HSPA5, HSPA8, HSPB1, HSPD1, HSPE1, ICA1, ID2, IFI27, IGFBP2, IL13RA1, IL1R2, IQCM, ISG20, ITM2C, ITPR2, JAG1, JPH1, JPT1, KALRN, KANK1, KCNK6, KCNMA1, KCNN4, KCNQ1, KDELR1, KDELR2, KDM7A, KIF13A, KIF20B, KIF5B, KLF3, KLF4, KLK1, KLK10, KLK11, KLK12, KLK6, KMT2C, KRT20, KRT8, KRTCAP3, KSR2, L1TD1, LARGE1, LARP1B, LBR, LCN2, LDHA, LDHB, LGALS1, LGALS4, LGALS9, LGR5, LHFPL2, LRP5, LRRC26, LYZ, MACROD2, MAGI1, MAGI3, MALL, MAML3, MAN1A1, MAP2K6, MAP3K5, MAPRE2, MARCHF3, MATN2, MBNL2, MBOAT2, MCF2L, MCTP2, MDK, MEF2C, MET, MFSD6, MGLL, MGST1, MGST3, MIA3, MIF, MKI67, MKLN1, MLEC, MLLT3, MLPH, MPZL2, MRPL11, MRTFA, MSI2, MT-ND6, MT1E, MT1G, MT2A, MTUS1, MUC1, MUC12, MUC2, MUC4, MUC5B, MYB, MYDGF, MYL12B, MYO1D, MYO5C, MYRIP, NAA38, NAALADL2, NAP1L1, NASP, NDUFAB1, NECTIN1, NECTIN3, NEDD4L, NEO1, NEURL1, NFAT5, NFE2L3, NFIB, NIPAL2, NME1, NOP56, NPDC1, NPM1, NR3C2, NR5A2, NTN4, NUCB2, NUCLEOLIN, NXPE1, NXPE2, OAS1, OAZ1, OLFM4, OS9, OSBPL1A, P4HB, PA2G4, PADI2, PAPSS2, PARD3B, PCED1B, PCK1, PCLAF, PCSK5, PDCD4, PDE3A, PDE3B, PDE4D, PDE8A, PDHA1, PDIA3, PDIA4, PDLIM5, PDXDC1, PDXK, PDZRN3, PEBP1, PELI1, PFDN2, PFKP, PGCKA1, PHACTR2, PHB1, PIGR, PIGZ, PIK3C2B, PITPNM2, PKP2, PLA2G2A, PLCE1, PLD1, PLEKHA5, PLEKHG1, PLIN2, POU2AF3, PPA1, PPFIBP1, PPIB, PPP1R2, PPP3CA, PRDX1, PRDX2, PRELID1, PRELID2, PRKACB, PRKCA, PRKDC, PRKG1, PROX1, PRSS23, PRSS3, PRUNE2, PSD3, PTAR1, PTGES3, PTGR1, PTMA, PTPN13, PTPRD, PTPRE, PTPRN2, PTTG1, PYGB, QSOX1, RAB15, RAB26, RAB27A, RAB2A, RAB3B, RABAC1, RABGAP1L, RAN, RANBP1, RANBP2, RAP1GAP, RAP1GAP2, RAPGEF5, RASD1, RASGRF2, RASSF6, RBCK1, REG4, REP15, REPS2, RETNLB, RHOBTB3, RNF145, RNF157, RNF24, ROCK2, RPL6, RPS3, RRBP1, RUBCNL, S100A10, S100A11, S100A4, S100A6, S100P, SACK1E, SAMD12, SAT1, SCFD1, SCNN1A, SDF2L1, SEC11C, SEC24D, SEC31A, SEC61A1, SEC61B, SEC63, SEL1L3, SELENBP1, SELENOK, SELENOM, SEPTIN10, SERF2, SERINC5, SERPINA1, SET, SFN, SH3BGRL3, SH3PXD2A, SHANK2, SIDT1, SIPA1L2, SIPA1L3, SLC10A7, SLC12A2, SLC22A23, SLC25A24, SLC25A3, SLC26A2, SLC36A4, SLC37A1, SLC39A11, SLC39A7, SLC39A8, SLC9A2, SLC9D1, SLCO1B3-SLCO1B7, SLCO3A1, SMAD9, SMC4, SMIM14, SMIM22, SMIM31, SMOC2, SNORC, SOAT1, SOD1, SPATS2L, SPDEF, SPECC1, SPINK1, SPINK4, SPINT2, SPON1, SPPL2A, SPRED2, SPTAN1, SPTBN1, SQSTM1, SRGAP1, SRPK1, SSH2, SSR1, SSR2, SSR3, SSR4, ST3GAL4, ST6GAL1, ST6GALNAC1, STARD10, STIM2, STK38L, STXBP5, STXBP6, SUPT16H, SYT7, SYTL2, TACC1, TCEA3, TENT5C, TFF1, TFF3, TGFBI, TGFBR3, THSD4, TKT, TM4SF1, TM9SF3, TMED10, TMED3, TMED9, TMEM131, TMEM54, TMEM59, TMEM61, TMSB4X, TNFRSF12A, TNPO1, TOP2A, TOX, TOX3, TPI1, TPM1, TPSG1, TPX2, TRPM4, TSEN2, TSPAN1, TSPAN13, TSPAN3, TSPAN5, TSPAN8, TTC39A, TXN, TXNDC17, TXNRD1, TYW1, UAP1, UBE2S, UGDH, UNC13B, USP54, VDAC1, VDAC2, VPS13C, VPS53, VWA2, WFDC2, WFDC3, WIPI1, WNK2, WNK4, XBP1, YAP1, YBX1, ZBTB38, ZBTB7C, ZC3H12B, ZCCHC2, ZFAND3, ZG16, ZG16B, ZNRF3, ZSWIM6
Column: 44321_2024_23_MOESM8_ESM.xlsx-GC-gene

Paper: PMC10940301 (part 2 of 4)
